Paper: PMC11141146 (part 2 of 2)
Source: Rummagene, which extracts columns of genes from supplementary tables. Genes are given as human symbols even where the study used another organism, and not in the table's order.

Column: mmc4.xlsx-Sheet1-Unnamed_5
Genes (1826): NAMPT VCP FBXO36 ZNRF2 OPHN1 RSPH9 SULT1A1 CAMK2G ZDHHC9 TFAP2C IQGAP2 POLD3 PARP4 TMEM267 MFGE8 TNK2 CHST15 PFKFB4 ABCA5 TRIM73 PARD3 CIAO3 E2F3 RFNG TSGA10 CKB PLEC CANX NFE2L2 TRDMT1 MZT2A CDK17 ATP2C2 SOAT1 TSC22D2 MASP1 SPPL2B ATG4C HECW2 SLC35F1 ARHGAP12 PDZRN3 CCDC148 CELF4 MMP24OS TMEM131 RSPH3 MAN2A1 PON2 ERICH3 IFT122 GLT8D2 ENTREP1 AGBL4 WWP1 FAM131A DYNC2H1 MCTP1 TBL1X PKP4 NRBP2 ADARB1 OSBP EIF3J DIMT1 UVSSA TBR1 NSUN5 HS6ST3 CD99 FHOD3 RNF14 SHISA6 KNDC1 PIK3CB TIMP2 EEF2K LMTK3 PDGFC ZNF273 HS3ST4 PITPNC1 BRINP3 BIN1 KDM6A DIPK1A SSBP2 SH3RF3 SYN2 HSF2BP MAP3K1 WDSUB1 AIFM2 PARP8 ARHGEF17 COLGALT1 RALGPS2 SMIM20 CHTF18 ASMTL JUN HIVEP1 LPCAT1 SYT6 FKBP3 FDFT1 DSCAML1 ERBB4 ELF1 CACNA2D3 LMO3 ALDH18A1 MYCN GAS7 DGLUCY SALL3 ST8SIA1 GPC5 MSRB3 GEMIN8 MCCC2 SAMD12 ARMCX4 NEGR1 CEP135 PXK PBX4 DNAH7 SHROOM3 FAT3 AZIN1 IFT172 SFXN4 PRKCSH NSMF SSBP3 PTCH1 XPNPEP1 PDGFRB PDK1 ACO1 SCLT1 EMC2 LRRC8C ZNF483 GPC1 RASA3 TMEM67 BCAT1 FAM153A COL11A1 SGIP1 LYN CALCOCO2 RABL2B VOPP1 SNED1 DST FLCN PCNX2 ECE1 PLEKHH2 FBXO27 CYP27C1 PIGQ LIMCH1 DIAPH3 RAB6B ANKRD45 SLC16A1 SLC6A1 UFSP2 DAP WWOX NRSN1 CENPT TSHZ3 HK1 SLC6A11 MAP7D2 CISD1 CAMK2A RYR2 CAND2 FUT9 SHC3 RPGRIP1L SEC24D ARHGAP39 NEK9 CNIH3 CACNA1E MEGF11 PLXNC1 NALCN WWTR1 HMGA2 LIFR DISP2 MALSU1 CAMK2D HES5 ANKMY2 IFT52 TKT PLPP3 MLH3 STK3 STX1A GALNT14 THSD7A ADCY2 SLC7A1 GNB4 SLC8A3 KAT2B DYNC2LI1 GAS6 KLHL36 POLR3E ABLIM3 GUCY1A2 PDE8A PIK3C2B AMD1 LPP CDC7 HRH2 GABRA5 MAP3K5 DMPK NTRK2 DNAH6 MAPK8IP2 TAB3 GNL1 HCN1 ITGA3 SLC6A17 SGSM1 QRSL1 GFPT2 PTPRB PAXIP1 NAF1 CDK18 ARSB PVR LTBP4 NAGK SFI1 L3MBTL1 SYNJ2 MAN1A1 PRRT2 PDE4DIP RASGRF1 AGL SLC30A10 RTN1 AASS RPN1 PCED1A STK24 CRISPLD1 CROT ABHD12 HSD17B7 DNAAF10 HS2ST1 CRYM ALDH5A1 ACOT11 LRSAM1 METTL25 IL1RAPL1 CACNA1C TUB PLSCR4 TSPOAP1 KHDRBS3 RAPGEF6 MEIS1 ASIC2 STXBP3 SNTA1 NBPF9 LRRC63 AMPH GRK5 VAT1L SCARA3 PALMD IL3RA KIAA1217 ODF2L AP4S1 FBN1 FLNB NPR3 SHOC1 CNN3 GGA1 ASB7 ZEB2 SUPT5H SHC2 ADCY1 TTN PRELID2 DNAJC16 LRIG3 TRIM67 ZFHX4 TMEM59L STIM1 ERMARD ZNF81 PDLIM3 BRI3BP LRRC37A3 SLC25A40 PALM2AKAP2 MRC2 TMEM232 FBXW7 POLI STOX1 CAST JCAD GPATCH2 ANXA7 RASGRF2 SYT13 DTD2 VWC2 ADK AGO3 ST3GAL5 GRID2 SNX19 MLIP ZFP82 EPB41L2 ZDHHC14 ATP1A2 FOCAD REEP2 STARD13 OGFRL1 TTC9 MPPED1 TANGO6 NOMO1 LRIG1 L3MBTL4 KIT UCKL1 STARD4 PNMA2 ZNF155 DPF1 VARS2 STX5 PCGF5 STAMBPL1 FBN2 NUCB2 LAMA1 FLRT2 ATP8A1 CNTNAP5 CHD5 AKT1 SHANK1 NOPCHAP1 UBAC1 IPCEF1 INTU HIVEP2 LARGE1 TMEM209 NEDD4 SEMA4F MAMDC2 TLE4 ID2 ZMAT1 WSB1 RNF207 PRKAR1B B3GALNT1 HOPX WSCD1 PAPPA2 MDGA2 FSIP1 ZDHHC11 PSMB5 LNPEP TBKBP1 LDLR LGR4 NDRG1 CCDC24 ITGA6 GPC4 SH3GL1 STK36 HMGCR PCDH9 TMED8 USP40 FAM13C NRG3 MAVS FBXL17 TRIM46 HOOK1 PRPSAP1 CYTH3 NDRG2 CDH6 HSD17B12 GARNL3 SMAD3 FANCA TTYH3 MAPKBP1 QKI FMN2 BARD1 CACNA1G TNS1 ACO2 WDR5 TMEM132B SOX9 C12orf75 TBC1D9B SMPD4 PTBP1 CKLF PYGB TEX9 GXYLT1 EPS15 EFR3B CNTN3 PPIL6 GRIK3 GOLGA1 ADHFE1 ANKRD37 CRY2 SLC44A1 ABCE1 TBC1D1 CRYL1 TRERF1 KLHL42 DEF8 ALAD TOB2 HPF1 CACNA1D FAT1 YJU2B SRPK2 TRIM9 RAB3C TANC1 EFCAB11 TPK1 KCTD7 CHLSN GFRA1 ACSF3 CDH10 FAM227A ATP11A CSTPP1 TPST2 ARHGAP15 TNS2 METTL8 LMTK1 CHRM2 FNDC3B TAOK3 ATXN7 NCAPG2 ATRNL1 SEMA4A MRPS16 LRRC27 CABLES1 PRUNE2 NFU1 SPEG ZNF540 PLK2 COMMD2 HINT3 DPP10 FBXO32 GSAP ARRB1 ENO1 TTC23 SETD4 MTHFD1 CAMKV DENND5B GPR180 PKM FBXO31 TMEM63C GRIN2B PTK7 SMARCA1 PIP4K2A PRICKLE2 RRAGD PTPN23 CPNE2 AKAP12 FRAS1 GPR135 IQSEC1 FAM151B RGMA MVD WDR17 NID1 ZSWIM8 CARMIL1 PRKCE SNX10 POR ACTR3B NBPF14 OSTM1 C8orf34 ZNF862 RNF8 PRKCZ ZNF420 FBLN7 ANKRD33B TIMP3 SLC35E4 KCNB1 SPTB MRPS6 HLCS EEIG2 NAT9 ABCD2 DYNLT2B SOX2 PTPN5 KCTD12 PSD BEND6 CYB5D2 MCL1 IL33 AHCYL2 VSNL1 VEGFA HS3ST5 FHIT MOXD1 APBA1 FAR2 PDGFD TXNDC11 GABRG2 ZBTB4 CDHR3 HDAC9 ATP5MC2 IFT54 PDIA3 YAP1 VPS35 NSFL1C TRANK1 UPP2 NAV2 PALS1 GRK3 DZANK1 MAGI2 NOTCH2NLC SDR39U1 ABCC4 FANCC AGBL1 CIZ1 KCNJ3 GJC1 DIPK1B SMCO4 ADGRV1 PIP5K1B KCNQ1 DMWD FEZF2 NELFB ATF7IP2 RGS7 CDH20 NMD3 MTUS1 FAM120C PPA2 TLN2 FPGT CDC42EP4 BICC1 VPS9D1 MCEE ZCWPW2 SH3D19 PLAG1 BTBD1 APOO IGSF9B PDE3A BACE1 ATP1A3 SYNPR NGEF RETREG1 REXO2 RPAP3 FAM135A NDFIP2 DIS3L GRIK4 CDH13 PDE5A ZNF883 RAB15 UNC13C ZNF318 LMF2 KANK1 AIF1L TNFRSF19 ATN1 SLC60A2 HABP4 ANO6 USP6NL SCUBE1 NPR2 TBL1Y ITGB5 NOS1AP CRB2 WDR6 ELOVL2 RAD9A EVI5 SEPTIN9 KIFC2 CCDC144A CYRIA PRR5 PEX5L TMEM192 MID1 PLCL2 ZNF846 RAP2A DGKZ COL27A1 HPRT1 KLF8 MCF2L2 ZNF512B NACA ZBTB40 SLIT3 FKBP10 MGMT DNAI4 PPP2R5A GAREM1 DSEL LONRF2 ASTN2 IDH1 ACER3 ZNF25 SIPA1L1 CMTM4 MAP9 SLC5A8 TOX EVI5L SYT16 TTC9B HES4 KCNK1 HSPB1 PHYKPL RFC1 ZNF438 SLC2A3 IPO5 ARHGAP44 ACYP1 SLC24A2 CCDC175 FZD8 PRKAG2 BBS9 PTP4A2 NAV3 FEZ1 EVA1C METAP1D NOTCH1 SND1 MPDZ ARGLU1 AMMECR1 ICA1 PDE4B SCD5 AKT2 POFUT2 NYAP2 UBE2E2 PCP4 VSTM2L SEPTIN11 ACSS3 SLC44A2 OSBPL1A HMGCS1 ZFYVE27 PEA15 TMEM132D GNPTG GABRG3 STK39 CES4A SCN3B KIF1C PCDH11Y RHOJ PDE1C ANOS1 SLC4A3 WDR41 ZNF276 IGSF21 CSNK1D SLC35G1 WNT4 APC LRRK2 INTS10 ACADL NADK2 KLHL5 GNAL FLVCR1 CLCN7 RBMS3 TUBGCP5 ABCD3 DCDC1 SLC27A1 ANKDD1A KLHL3 CDR2 DIO2 DPH6 ZNF385D FBXL2 NUP188 CDH9 CELSR1 CCDC40 ABHD3 SLC18B1 MYO3A P4HA1 DNAAF4 CGREF1 LPIN2 P4HTM EFL1 MB21D2 PFKP ATP1A1 PALLD RIT2 SMIM12 KSR2 CHPT1 HADH TRAF6 LPAR1 SFRP1 LRRC1 PRXL2A PREPL BMP7 EXTL2 MAP2K2 MCC RFX4 SDK1 SMARCA2 LHFPL3 RGS6 ARHGAP42 ZCCHC2 RAI14 IDI1 DCUN1D1 CRY1 PTN C3orf70 GABRA1 FSTL5 QRICH2 DAB1 JAKMIP3 NEDD1 AXIN2 CACHD1 HEATR5A CCDC146 TAPT1 TPM4 ANKRD27 RIMS1 FGFR1 NUMB C4orf50 HSPA12A OSBPL10 MANBA PLEKHM2 NBPF19 CSPG5 COL25A1 RNF157 ELMO2 EFTUD2 SIN3B LSAMP UBE2QL1 GABRB2 MECR WNT7B MRAP2 ORMDL1 FAM3C STON2 RNF215 PHLPP1 TTC7A SLC36A1 UCHL1 LTBP1 RPGR DNM3 NEURL1 GRM3 ARHGAP31 SQLE RING1 OGFOD1 AXL INSIG1 MYO16 DBNL SYT17 KIF1A RASL10A USP54 TCF7L1 KCNK9 GABBR2 PREX2 PDZD2 ZER1 DKK3 GNG7 HELLS ZNF385B MAGI1 ST6GALNAC5 NEK11 ZFHX3 ABCA10 TFRC RGS9 PTPRM KCNC1 SLC35D1 ATL3 CLEC2D ASTN1 ATP1B2 MAP2K6 GNG12 SERINC5 OAT GREM2 LIMA1 SQSTM1 PI4K2B DDAH1 ADGRL1 SSBP4 DNAJC6 ZNF780A PPEF1 ZNF461 KCNG1 GPR156 SHANK3 CEP43 JAK2 ZDHHC2 GSR KCNK10 BCAN PARD3B DACH1 ARHGEF40 HES1 PRKAR2B POU6F2 SLC9A6 DAB2IP NUBPL LETM1 NIM1K FOXK2 RASAL2 VLDLR ZFYVE16 SCLY FAT4 ASCC3 CABIN1 DLG2 RABGAP1L BPHL HMGCLL1 FKBP5 THSD4 DNAJC10 GPD2 BOC SGK1 SCARB1 SESN3 GRB10 ARL6 KCNN2 DOCK9 IQCK WBP2NL ACACB MORN4 NTRK3 RADIL INSYN2B RILPL1 PLXDC2 PLAGL1 ADAM19 ALG13 GPAM WDR1 PAWR UGP2 AGBL3 ARHGEF10 TMEM116 ULK4 FBXL13 CDK9 BACH2 MYO9A EPHA6 SPATA6L SLC1A4 CCDC102B SUCLG2 TENM1 TMEM14A GRM5 RNF213 ZFYVE28 NELFA ST6GALNAC3 ADD3 PPP1R3E CHST3 DMGDH DRC4 PRKN RNF175 GPRASP1 ATP8A2 MFSD1 NBPF26 CYP51A1 ATAD2 GLI2 TARBP1 CCDC6 TFDP1 LANCL2 ADPRS CAPN2 NPAS3 BRINP1 ZIM2 F11R NPHP3 NT5DC1 PRORP C2CD2 WASHC3 TRPS1 SCRN3 CIP2A ST3GAL4 NRG1 CSKMT PACRG GRIN1 JPH1 UTRN TNC VCAN GPR63 TCTN1 TRAF3 IQCE GALNTL6 PPM1K ZRANB3 PRDM8 DLC1 FOXP2 SLCO1C1 FAM81A ABAT PLCE1 EMC3 ZBTB20 FGD3 CYP7B1 GPLD1 SPATA13 NBPF15 ITGB8 FSTL1 P2RY14 ZNF860 FAM161A CCDC171 OTUD6B SPRY2 GRIP2 NRXN2 OAF SPRED1 N4BP2L1 SSH1 DONSON AMZ1 WDPCP TMEM175 XKR4 ARHGAP18 ELOVL5 CLTCL1 ANKFN1 S100PBP B3GAT2 PPFIA4 VAC14 ATP13A4 OSBPL3 AGAP1 PRKG1 SLC7A6OS CDK10 CLYBL EFNA5 SOBP NDRG4 ADCY3 LZTR1 MTURN SYT5 SLC16A9 MAPK11 GCA OLFM3 ALCAM STUM SVOP PTGFRN PIGZ TCIM LINGO2 SAT1 ITGA2 WSCD2 SCN1A ADCY5 SLC1A3 NR2E1 FAM169A LPCAT4 FOLH1 MTR DGKB ACSS1 GGH PDCD4 WDR19 STPG2 DUSP16 DTX4 RBBP7 GLI3 STIMATE SPESP1 LYPD6B ERLEC1 WIPF1 ZNF618 SEMA3E DNAJC1 NOTCH3 SLC15A2 PEG3 ZNG1A CDKL2 FGGY PGP ADAM11 RAD51B COPG2 AIG1 LIN52 MZT2B MEGF10 SAMM50 CNTNAP4 POLR2F SFXN5 KCTD13 FAM135B EIF4G3 SPAG1 MTM1 ADAMTS6 FEZ2 SEMA5A LRRIQ1 INPP1 PLEKHA5 ANKS6 ZWILCH PHKA1 OBSL1 SMURF1 SOCS2 KIAA0513 NSUN7 MGST1 FRMPD4 SLC25A43 ST3GAL1 PRKCA PTPRG RUSC2 CALD1 DOCK1 DTWD2 PITPNM2 MSI1 FGF14 PDE8B ITGA9 LINC02798 CHRM3 RB1 CPQ SIMC1 TMEM117 SMC1A MGST3 RFTN2 TACC1 COL4A5 PSAT1 GABRA3 PUS7 C2orf72 METRN TRIM37 PHACTR2 SLC9A7 WDR35 KDM4C CPNE5 NCKAP5 FBXO44 KLHL13 PRKD1 CDH3 ORAI2 GLUD1 DUSP18 CNTN5 KAZN SLC5A3 ETV5 ACTN1 DIAPH2 MBNL2 GSG1L ARMC9 GPI SLC4A4 TNS3 DOCK10 SLC25A3 EIF2AK2 CHST11 PDLIM5 RFC3 RIPOR1 DARS1 DGKI WDR49 CLSTN2 ABI2 RFX2 LIX1 PTDSS1 CDIN1 XPO5 E2F5 CDC14B IGSF3 RUBCN SLITRK4 INTS12 FAM219A CFAP251 HCRTR2 SEC61A2 BCL11B PIGF TSHR POLE2 LHFPL6 MOB3B FBXL7 LRP1B MIPEP SORCS1 BCL2L14 GBA2 KIAA1671 ILK NRIP1 ECHDC2 MOB1A PCCB PRDM15 ZBTB43 SLC13A3 HMGN3 GLO1 GP1BB MGAT4A BAIAP2 B3GAT1 STMN4 RIMS2 NLGN4Y LAMP1 PER2 PABPC1L SYNJ2BP MTMR8 LHPP GALNT16 RAB3GAP2 TMEM145 SNX32 CDO1 SLC9C2 LSM14B MMD2 REPS2 SDC3 BMP2K CCDC149 SYNDIG1 OSBPL6 KIRREL3 LAMA3 KCNMA1 GDA MYO1E ARHGAP26 DISC1 ZNF549 IGFL4 ZFPM2 IFI44L SH3GLB1 TANC2 DRC9 MAP3K21 ESRRG REST RASGEF1C NOTCH2 SOX6 LIX1L DNAAF11 PCSK6 CHRDL1 PTPRR SPTBN4 OXR1 ANK3 TUBG2 MTHFD1L B4GALNT3 SLC10A7 ABITRAM MSRA TENM3 POLG NPIPB15 PHLPP2 PRKAA2 STAT2 FAM120AOS SLC35E3 TSPAN7 TUBB2A MINDY2 ATIC NPM2 CAMSAP3 MTUS2 LHFPL2 WHRN FAHD2A RANBP3 DNHD1 JPH3 WDR13 ILDR2 NPAS2 ELOVL6 ARHGEF6 PACS1 CPNE4 PITPNA STK33 RAPGEF5 CCPG1 HEATR6 TTLL4 FRRS1L PTPRJ CASKIN1 FADS3 ZNF334 PTPRZ1 WWC3 FGF17 HOMER1 MYO5B SPHKAP FAM107A DGKD HYDIN EPB41L4A CEP112 TTC27 PCDH10 ANKRD30BL JAKMIP2 RAP1GAP NR3C1 REV3L PLOD2 CAPN5 CDH18 PPID MAP3K8 LRRTM4 EIPR1 TTYH1 POMT2 ZNFX1 TNRC6A SLC9A9 RAB11FIP2 MGAT5B MTFMT ALKBH8 CAMKMT SLC22A15 RAPGEF4 NIN GNPTAB LRRC17 CTNNA3 SLX4IP ZNF514 MAL2 ADAMTSL1 COL4A6 BCKDHB HIC2 RAB40B RREB1 PAX6 ACAT2 PPIE COL5A2 TTC39B ZNF730 DNMBP SGK3 OPCML VAMP2 SFMBT1 SPATA6 CHRNA4 ADGRG6 ZDHHC22 GATM LSM7 ACSL1 MRPS21 KCNH1 ZMYM3 PLEKHG1 ADCY6 EPB41L1 LRP11 USP53 FRY GYG2 CPSF7 STX3 ATP2B4 TEX2 CMAS GORASP2 LIPG IFT57 TECPR2 COQ4 SPECC1 SWAP70 TTC5 CADM2 LHFPL5 SERPINI2 RYR3 MLC1 HSPA4L FGFR3 ADNP2 GPT2 ATP10D PCED1B GFAP DPH7 NXPE3 F3 EFR3A CACNG4 SULF2 ITGAV NAPEPLD GAN PDZRN4 PUDP MEAF6 RCAN1 NTSR1 TJP1 RAB31 PTPRF HS1BP3 ITPK1 SLITRK1 ZNF417 MED12L LMO7 NRG2 CELF6 ASAH1 NPIPB5 ABLIM2 LRP4 BCAR3 CACNB2 SH3RF1 CSMD1 CREB5 ID4 DSTN MSI2 BEND4 RGS7BP TNR IGDCC4 ELP4 FAM184B RUNDC3B RHOQ GPHRB GRAMD1C LRP2BP CCDC57 PITPNM3 DENND11 COQ8B CADPS SNTG2 KRCC1 PELI1 QTGAL GRM1 KCNIP1 LZTS3 TCF7L2 H2BC21 DPP4 CFL1 SYT7 PFKL KIAA0753 INPP5E TRPM3 LONP1 AK5 RRP12 PCYT1B TMEM178A SEL1L3 YARS1 TBC1D2B CAMKK2 MAP7 SLC35F3 PLA2G12A RAP1GAP2 SREBF1 GRIK2 NEK10 NID2 DNAJC24 OXNAD1 ACSL3 MROH7 PNPLA7 PDE1A METAP1 ZFP36L1 ADAM23 CARHSP1 TTC8 COL15A1 AHI1 HS6ST2 ARHGAP5 SHISA7 MRNIP TRMT1L CLCN6 PIP4K2B ANKRD6 CPLX1 FBXO30 ZC3H12B DOCK3 ATP1B1 PLCH1 PRR16 CYP2R1 FXYD7 TTLL3 PLXNA1 RBSN SH3KBP1 NR6A1 SLC1A1 FGD1 CHL1 IFNAR2 PPARGC1A ARX AEBP2 BBS2 SUSD1 AFG3L2 NFATC4 DMD NQO2 ADGRB1 MAN1B1 NRCAM FBLIM1 CDKL3 SCP2 NRXN3 PLCXD1 SNUPN ARHGAP23 CNKSR3 MAPRE3 ZNF521 GPD1L ZNF264 EPB41L3 NCOA7 BCL2 FASN AKAP6 PITRM1 KLHL14 SLC25A37 SKI INTS2 DNAH14 PCSK5 RTN4IP1 FAM171B MGLL SRPK1 BTNL9 JPT2 COL12A1 CALN1 EPHB1 RIPOR2 NEIL1 IFT38 DMTN DENND6B MSMO1 CPT1A JADE1 POU2F2 IDE CARS1 FDPS JAM3 MEGF8 KLHL32 EIF4E3 NAALADL2 SYNGAP1 ITSN2 TRNAU1AP DENND2B CAPN1 JAZF1 TARS1 GDPD5 PXDN CACNG3 STXBP5L FHIP1A FIGN CUEDC1 PXYLP1 PTPRU ACP6 IFT74 EVC BICDL1 PRDM5 CHKB NIPSNAP2 CMC2 LDB2 LPL CCDC191 LRRTM3 COG7 FAM114A1 KIF1B ZFP2 ATP2B2 RAB40C CNRIP1 CLU CEACAM19 CDC14A AP3B1 DNAI1 KLHDC1 KIAA1549L VEPH1 SC5D NBPF10 NPHP4 EEPD1 ERBIN EFHC1 ANO4 MAP3K20 MTSS2 L3HYPDH RANBP17 ZMAT4 IFT56 LSS GATAD1 ACBD6 KATNIP EXOG MOK IFTAP ARMH1 HPS3 GNAI2 ZNF341 CDIP1 MICAL2 CHST10 SLIT1 ACAT1 SCN2A CACNA1A AKAP7 TMEM63B MAML2 PPP1R12C ISYNA1 ACSL6 ZNRF3 GOLT1B DOC2B CCDC30 KLHL1 SLC25A13 FHIP2B TPD52 SULT4A1 CCDC18 TIMM44 PPP3CC SCD COL9A1 TMEM170B ENO2 SPEF2 ZNG1F HIF3A CHMP4B CNTFR DRC11 WDR25 ICA1L EEF1A2 PARVA NECTIN3 ETV1 SPATA16 PRDM16 TYW5 IGSF11 AKNAD1 B9D1 EPHA8 VIM ADTRP IVD CC2D1A OCA2 EMID1 ABTB2 EML5 SRSF12 ZBTB8B NAB1 CACNG8 SLC41A3 KHDRBS2 DDI2 NUAK1 DGKG NUP50 ZNF839 SLC4A5 WWC2 CNTN1 GSS ACSBG1 RALYL

Column: mmc6.xlsx-Sheet1-Unnamed_1
Genes (470): CDH9 CSMD3 SLIT3 WWC2 PDE3A HS3ST5 CACNB4 GABRG3 COL19A1 MLIP RASAL2 SYNPR SESN3 MPP7 KSR2 FUT9 BHLHA15 IQCJ-SCHIP1 TENM4 ADCY1 B3GAT2 MED12L PIEZO2 RASGEF1B STAMBPL1 FAT3 FOXP2 FGD6 DPP10 UTRN PLAG1 ZNF804A SCN1A TSGA10 RGS6 SLC35F4 XKR4 STOX2 ATP2C2 ARHGAP44 C8orf34 CLSTN2 CNTN1 RCAN1 SSBP3 OVOL1 SYNDIG1 DIPK2A CAMK4 PDE8B ZNF530 FARP1 GRIN2B COG6 NALF1 SNTG2 CAMK2B CNTN5 PRICKLE2 ELMO1 PRKCE RBPJ GRAMD1C GRID1 CSGALNACT1 KHDRBS2 MLX IGDCC4 SEPTIN11 NTRK3 DIPK1A PLPPR4 CHSY3 DLG1 FMNL2 CELF4 RYR2 TMEM178A ENTREP2 ANKRD33B TOX HOOK1 LRRTM3 RCBTB1 PLCB4 PALM2AKAP2 PAPPA2 HMBOX1 SGSM1 ARHGEF10 COMMD2 OSBPL1A LCORL MEIS2 ADAMTS9 NCAM2 ST6GALNAC5 GLRA2 ITGA3 VSNL1 HS6ST3 NUMB IVNS1ABP PTPRG UNC5C FAR2 KCNIP1 TMEM132B MYO16 OXR1 GPRIN3 FGF14 ELF2 CNTNAP3B NAV2 MITF TENM1 SEMA3E ASTN2 LRFN2 TLE4 ADAMTSL1 PCSK5 PLCL1 KCNQ3 NRXN3 GRIK2 CSMD1 NR4A2 KLF1 FMN2 CBLB CNTNAP5 DMD UST CDH13 PDE4DIP SLC7A14 TNIK LRRC8D FOXA1 MARK1 ACBD6 PAX4 ZNF768 PCDH7 HS3ST4 POU6F2 POU6F1 CDC14B CCDC148 GUCY1A2 PLXNA4 L3MBTL1 DDAH1 MAPK10 AEBP2 ADGRL3 PLCE1 LSAMP NPR3 SH3D19 SIPA1L1 PRMT8 SGMS1 SLC8A3 BRINP3 ZFR2 SNX7 PRKG1 PTPRE RNF13 CHPT1 GALNT18 OSR1 DENND5B PHYHIPL MBNL2 CNTN4 MKX CNTN3 DMRT3 COBL PDE1C BARD1 CDH10 STXBP5L NTRK2 CPVL SYNE2 PRICKLE1 PLD5 SEMA6A TRPC4 CNTNAP4 SHISA9 RIPOR2 STXBP6 GUCY1A1 RAVER2 STUM CCBE1 ITSN2 MTUS2 CALN1 ELMOD1 CACNG4 PPM1L SEMA3C STK10 GRIA2 ARHGAP26 LHFPL3 GABRA5 RIC3 OSBPL3 NEGR1 TLN2 PELI1 SCN2A PXDN CDH18 SCN3A ZDHHC2 KCNIP4 ESR2 COL25A1 PPP2R2C GALNTL6 EPHA6 PRR16 TNS3 CDK17 LHFPL6 B3GAT1 SORCS3 ARL17B GRM7 CAMK2D CACNA2D3 IGFBP5 AFF3 ENOX2 RASGRF1 STX3 AGBL4 IQSEC1 GALNT13 MAGI2 RBFOX1 MAP3K21 PTPRR DLGAP2 UNC5D GRIK3 CNTNAP3 THSD7B SLC26A4 BRINP1 OCA2 CLTCL1 ENC1 EBF1 MCF2L2 CDC42BPA SUSD4 MPPED1 MAML2 ABCA1 KCNN2 TMEM196 ANKRD30BL ICA1 RAPGEF6 RANBP17 ROBO2 ADCY2 HLTF C2orf80 FOXO1 MAP3K4 PDZD2 OVOL2 NRG3 TBC1D4 RAB11FIP4 MAP7 JCAD ARFGEF3 SLC30A10 CHST8 NGEF MACROD2 CACNG2 RAPGEF4 FAM135A CSMD2 RAPGEF5 TMEM117 DOCK9 CDHR3 TP73 LMTK2 DTNB CYTH3 TFE3 EPB41L4A MAP3K20 KLHL29 VPS37B TJP1 MCTP1 ESRRG APBA1 GRM1 GPR22 GABRB1 CACNB2 FAM135B LPIN1 SPHKAP INTS10 ESRRA SYN3 TAFA2 PPFIA4 RNF19A MICAL2 SIPA1L2 TMEM168 ETV1 NRXN1 NETO2 KLHL1 ADGRB3 BHLHE22 NMT2 ABLIM3 TRMT9B VCAN KCNB1 RIMS2 RABGEF1 MYO1E MGST1 MAST4 GRID2 ULK3 BCL6 MAP4K3 CACNA1D HOXB13 PRUNE2 SORCS1 TMEM63C KCTD15 ACKR3 KCNMA1 TEX2 SLC4A8 GNAL CDH11 LMO3 ARHGEF12 ETV6 FAM184A GSG1L FLRT2 USF1 RAP1GAP NR6A1 NHS BACE2 CABP1 NEBL GRM5 R3HDM1 IL34 ZNF804B SDK1 RYR3 MAX CARMIL1 HCRTR2 FERD3L LUZP2 SLITRK5 ZBTB38 CHD5 STK32B SMARCA2 COL12A1 PLEKHA5 PLPPR5 RHBDL3 FBXW7 GRM3 ARHGAP12 NKAIN2 WWTR1 FRMD4A MGAT4C AJAP1 FHIP1A BICC1 IL1RAPL2 PBX1 USF2 DCLK1 SFMBT2 ADAMTS19 GARNL3 ZNF528 DSEL MEF2C IQSEC2 PLEKHH2 CDX4 TRIM9 ZNF483 AFDN HERC2 SGCZ SIAH3 PKP4 HIP1R CACNA1C COL13A1 DISC1 PCDH11X SYBU SH3KBP1 SAMD12 VWC2 KHDRBS3 CADPS USP6NL AHR ABCA5 TSPOAP1 SLC12A2 LDB2 WNT7B ARGFX LINGO2 LRFN5 ARHGAP20 CLOCK PDE7B CLASP1 CHST15 KIAA1217 MAGI1 LIMCH1 DPY19L2 KCNJ6 FAM81A RAP1GAP2 DLC1 MN1 ACSL6 SLC35G1 TTC9B RFC3 SCN9A KCNH1 RGMA CDK14 CEP126 DIP2A

Column: mmc7.xlsx-Sheet1-Table_S4_Transcription_factors_that_play_a_regulatory_role_in_the_early_differentiation_of_superficial_CPN
Genes (186): TCF3 PHOX2B ASCL1 VENTX POU4F1 MYB TBX2 HOXD8 VAX1 LHX9 NEUROD1 TBXT HOXA6 ISX TBX15 HAND2 VSX1 NR2C1 PBX3 OTX2 RAX2 NFYA HOXC11 BHLHA15 GSX2 NEUROG2 TBX18 NRL MSC ARGFX CUX1 PBX1 ZEB1 PAX4 MEIS3 OLIG2 HOXD3 HOXD9 RREB1 SNAI2 LHX5 RAX HOXD4 TWIST1 DLX6 NFIC ALX3 HOXC12 ZNF214 SREBF1 GSC2 PHOX2A VSX2 MGA CEBPE MSX1 HOXB7 HOXA10 TCF12 SATB1 NR2F1 HES6 HOXB4 HOXA1 PBX2 TBX1 BHLHE22 FOSL2 PRRX1 ZNF324 PDX1 GBX1 EVX1 HOXA5 DUXA MEOX1 LMX1A MEIS1 ATOH7 CREB3 HNF1A PPARD TFAP4 EMX1 YY2 LHX2 DPRX CDX1 GATA5 TF FIGLA LBX2 TBX4 TGIF2LX HESX1 RORA PAX3 HOXB5 NKX6-2 OLIG3 EOMES FOSL1 MYF5 POU6F2 NFYC ESX1 MYOG ATF7 NKX6-1 HOXA2 MXI1 GBX2 GSC LBX1 BATF NFE2 ZNF274 UNCX PKNOX1 ATF4 CUX2 JDP2 BACH1 MYOD1 NFYB HNF1B ESRRA ATF2 MYF6 ZNF692 EN2 JUN CEBPG BNC2 NKX2-2 OLIG1 HOXB9 NKX6-3 NR1D2 TBX5 TBX3 TGIF1 HOXD10 POU2F2 POU6F1 ONECUT2 JUND SNAI3 ZNF549 MEOX2 TBX21 BARX1 NR1D1 MIXL1 EVX2 BATF3 NKX2-5 FERD3L LMX1B EN1 FOS LHX6 SHOX MSX2 POU4F3 POU1F1 JUNB HOXC13 PROP1 TCF4 EMX2 SREBF2 MEIS2 THAP1 ZBTB18 PRRX2 POU4F2 SNAI1 NR2F2 TLX2 MYBL1 NHLH1 NFIA PITX3 TBR1 HOXB8
